Paper: PMC9492672 (part 34 of 35)
Gene lists read by software from the paper's tables and supplementary files (Rummagene). Names were converted to human gene symbols, whatever the organism studied; row order is not kept.

Column: 41467_2022_33140_MOESM7_ESM.xlsx-322320_3_data_set_6842451_rh6lh-encephalitis
Caption: Based on manually curated information in the Ingenuity Pathway Analysis (IPA) database (Supplementary Data **4**)  Supplementary Data 4
Genes (382): ABHD6, ADIPOQ, ADORA2A, ADORA2B, AGER, AGO2, AGTR1, AIF1, AKT1, ALCAM, ALOX5, AMACR, APP, ARG1, ARID5A, ARRB1, AXL, B2M, BATF, BAX, BCAS1, BCL2L1, BCL6, BHLHE40, BSG, BTLA, BTN1A1, BTN2A2, C1QTNF6, C3, C5, C6, CALR, CAMK4, CASP1, CASP4, CAV1, CBLB, CCR2, CCR5, CCR6, CCR7, CD1D, CD24, CD274, CD276, CD28, CD300LF, CD36, CD4, CD40, CD44, CD47, CD5, CD6, CD68, CD74, CD80, CD86, CD99, CDCP1, CDK5R1, CHUK, CIITA, CLEC4D, CLEC4E, CNTF, CORO1A, CORT, CRH, CST3, CTSB, CX3CR1, CXCL10, CYP51A1, DEF6, DGAT1, DHCR24, DHCR7, DHODH, DLL1, DLL4, DPP4, DTL, DUSP1, DUSP10, DUSP14, DUSP22, EBI3, ECM1, EGR2, EHD1, EHD3, EHD4, EIF2AK3, ELAVL1, ELF1, ENTPD7, EPHA4, EPHB6, ESR1, ESR2, EZH2, F12, F2RL1, FAS, FASLG, FCER1G, FDFT1, FKBP1A, FXR1, GADD45B, GAL, GALR2, GAS6, GFAP, GFI1, GHRH, GHRHR, GPR174, GRIA3, GRN, GSDMD, HAVCR2, HCST, HDC, HIF1A, HLA-DMA, HLA-E, HMGCR, HMGCS1, HPX, HRH1, HRH2, HRH3, HRH4, HSD17B7, HSPA5, ICOS, ID1, ID2, IDI1, IDO1, IFI30, IFI35, IFNAR1, IFNGR1, IGF1, IGF1R, IKBKB, IKBKG, IKZF4, IL10, IL12A, IL12B, IL12RB2, IL13, IL17RC, IL18, IL18BP, IL18R1, IL1B, IL1R1, IL1RN, IL21, IL21R, IL23A, IL23R, IL27, IL27RA, IL2RA, IL4, IL6, IL6ST, IL9, IL9R, IRAK1, IRAK4, IRF1, IRF3, IRF4, IRF9, ISG15, ITGA4, ITGA9, ITGAV, ITGAX, ITGB1, ITGB8, ITK, ITM2B, JAG1, KAT2A, KCNA3, KCNK2, KIT, KLF4, KLKB1, KLRB1, LAMA4, LANCL1, LCP2, LEP, LGALS1, LGALS3, LGI1, LRCH1, LRRK2, LSR, LSS, LYN, MALT1, MAML1, MAP3K14, MAP3K8, MAP4K1, MAPK11, MAPK14, MAPK3, MAPT, MAS1, MAVS, MBP, MERTK, MGAT5, MGAT5B, MGLL, MME, MMP2, MMP8, MMP9, MOG, MPO, MR1, MSMO1, MTDH, MTOR, MVD, MVK, MYD88, MYLK, NCF1, NECTIN1, NFATC1, NFATC2, NFIL3, NFKB2, NFKBIA, NFKBIZ, NGF, NGFR, NINJ1, NLRP10, NLRP3, NOS2, NOTCH1, NOTCH2, NPY, NR3C1, NR4A1, NR4A2, NRG1, NRROS, NSDHL, NT5E, OMA1, OTUD7B, PANX1, PARP1, PDCD1, PDCD1LG2, PDCD4, PECAM1, PELI1, PGAP3, PIMREG, PLA2G4A, PLAT, PLP1, PMVK, PPARA, PPARD, PPARG, PPP3CA, PPP3CB, PPP3CC, PPT1, PRDM1, PRF1, PRKAA1, PRKCA, PRKCQ, PROCR, PSEN1, PSMB9, PTGER1, PTGER2, PTGER4, PTGES, PTPN22, PTPRC, PTPRZ1, PYCARD, RBPJ, REL, RELA, RFTN1, RGCC, RNF128, RORA, RRAS, S1PR1, SDC1, SELL, SEMA4A, SEMA4D, SERPINB1, SGPL1, SHCBP1, SIRT1, SLAMF9, SLC6A1, SMAD2, SNCA, SOAT2, SOD1, SOX5, SPI1, SPN, SPP1, SQLE, SREBF2, STAT1, STAT3, STAT4, STAT6, STIM1, STIM2, STK17B, TAPBP, TBK1, TBX21, TGFA, TIGIT, TIMP1, TLR3, TLR4, TM7SF2, TNF, TNFRSF10B, TNFRSF14, TNFRSF1A, TNFRSF1B, TNFRSF4, TNFSF10, TNFSF14, TNFSF15, TNFSF4, TOB1, TP53BP2, TRAF3, TRAF3IP2, TREM2, TSPAN2, TYMP, TYROBP, UBASH3A, UBASH3B, UNC93B1, UPP1, VCAM1, VDR, VEGFA, VEGFC, VIM, VSIG4, VTCN1, VWF, XDH, XIAP, ZC3H12D, ZRANB1

Column: 41467_2022_33140_MOESM7_ESM.xlsx-322320_3_data_set_6842451_rh6lh-seizures
Caption: Based on manually curated information in the Ingenuity Pathway Analysis (IPA) database (Supplementary Data **4**)  Supplementary Data 4
Genes (585): ABAT, ABCC8, ABCD2, ABHD6, ACHE, ACP2, ACTL6B, ADAM10, ADAM22, ADARB1, ADCYAP1, ADGRV1, ADIPOQ, ADK, ADM, ADRA2B, AGPAT1, AGT, AKT3, ALDH5A1, ALDH7A1, ALG13, ALPL, AMPH, ANGPTL4, ANK3, ANKRD37, ANKRD6, ANOS1, AP1S1, AP3B2, AP3M2, APP, ARC, ARHGAP32, ARHGEF15, ARHGEF7, ARHGEF9, ARID5B, ARRDC3, ARV1, ARX, ASAH1, ATAD1, ATF3, ATG7, ATN1, ATP1A1, ATP6V0A4, ATP6V1A, ATP6V1B2, ATXN2, B4GALNT1, BACE1, BAD, BAG3, BAIAP2, BAIAP3, BAK1, BAX, BBC3, BDNF, BHLHE40, BID, BRAT1, BSN, BTBD8, C11orf96, C12orf57, C1QA, C1QB, C3, C5, CA1, CA12, CA13, CA14, CA2, CA3, CA4, CA5A, CA5B, CA6, CA7, CA9, CACNA1A, CACNA1B, CACNA1D, CACNA1E, CACNA1G, CACNA1H, CACNA1I, CACNA2D1, CACNA2D2, CACNA2D3, CACNA2D4, CACNG4, CAD, CALCRL, CAMKK1, CCR2, CD83, CDK5, CDK5R1, CDK5R2, CDKL5, CDKN1A, CDKN2A, CEBPD, CELF4, CEMIP, CH25H, CHGB, CHN1, CHRM1, CHRNA2, CHRNA4, CHRNA5, CHRNB4, CHST6, CIT, CITED2, CKB, CLCN2, CLCN3, CNNM2, CNPY3, CNTN2, CNTNAP2, COL19A1, COQ8A, CPA6, CPLX1, CREM, CRH, CRYM, CSNK2B, CTSB, CTSD, CUX2, CXCR4, CYFIP2, CYP3A4, CYYR1, DBH, DBNL, DEAF1, DENND5A, DGKE, DHDDS, DIAPH1, DMTF1, DNAJB5, DNM1, DOCK7, DRD2, DTNA, DUSP1, DUSP2, DUSP5, DUSP6, E2F1, EEF1A2, EFHC1, EGR1, EGR2, EGR3, EGR4, ELAVL3, ELAVL4, ELFN1, ELL2, ENC1, EP300, EPM2A, ERRFI1, EXT2, FBXO24, FBXO33, FGF12, FGF13, FGF2, FGF22, FGF7, FKBP1A, FMR1, FOS, FOSB, FRRS1L, FZD9, G6PC1, GABBR1, GABBR2, GABRA1, GABRA2, GABRA3, GABRA4, GABRA5, GABRA6, GABRB1, GABRB2, GABRB3, GABRD, GABRE, GABRG2, GABRP, GABRQ, GABRR1, GABRR2, GABRR3, GAD1, GAD2, GADD45A, GADD45B, GADD45G, GAL, GALR1, GAN, GAP43, GBA1, GDI1, GDNF, GFAP, GFRA1, GFRA2, GJB1, GJC2, GLB1, GLRA1, GLS, GNA11, GNAO1, GNAQ, GNG3, GNG7, GOT2, GPR162, GRIA1, GRIA2, GRIA4, GRIK1, GRIK2, GRIK3, GRIN1, GRIN2A, GRIN2B, GRIN2C, GRIN2D, GRIN3A, GRIN3B, GRM1, GRM5, GRM7, HAS1, HAS3, HBB, HCN1, HCN2, HECW2, HEMGN, HES1, HEXB, HMOX1, HNRNPU, HOMER1, HRH2, HS3ST2, HSPA1L, HSPA6, HSPB3, HTR1A, HTR1B, HTR1D, HTR1E, HTR1F, HTR2A, HTR2B, HTR2C, HTR3A, HTR3B, HTR3C, HTR4, HTR7, HTT, HYOU1, ID2, IER2, IFRD1, IGSF9, IGSF9B, IKBKG, IL17RA, IL18, IL1B, IL1RN, IL4I1, IL6, IMPA1, INHBA, INS, IRF2BPL, ITPA, ITPR1, JMJD1C, JUN, JUNB, KCNA2, KCNA4, KCNAB2, KCNB1, KCNC1, KCNC2, KCNC3, KCND2, KCNH3, KCNH5, KCNIP1, KCNIP2, KCNJ11, KCNJ6, KCNJ9, KCNK1, KCNK2, KCNMA1, KCNMB4, KCNQ2, KCNQ3, KCNQ4, KCNQ5, KCNT1, KCNT2, KCNV1, KCTD7, KIF5A, KLF10, KLK8, LAMB3, LAMP5, LDLR, LEP, LGI1, LINGO1, LMCD1, LMNB2, MAP1B, MAPK10, MAPT, MBD5, MBNL2, MCL1, MCM6, MDH2, MECP2, METRNL, MICALL1, MMP9, MS4A4A, MT-CO3, MT-ND5, MTNR1A, MTOR, MYC, MYD88, NAMPT, NAPB, NCAM1, NCDN, NDUFS4, NECAP1, NEFM, NEUROD1, NEUROD2, NFIL3, NGFR, NHLRC1, NID1, NNAT, NOS1, NOS2, NOS3, NPTX2, NPY, NPY2R, NPY5R, NR2F1, NR3C1, NR4A1, NR4A3, NRG1, NRN1, NRP2, NRXN2, NTRK2, NUBPL, NUDT11, OTUD6B, OTX1, PACS2, PACSIN1, PAK1, PARS2, PCDH15, PCDH19, PCOLCE2, PCSK1, PDE4DIP, PDP1, PDYN, PGR, PHACTR1, PIGA, PIGB, PIGN, PIGO, PIGP, PIGQ, PIGT, PIGV, PIK3C2G, PIM3, PITPNA, PLAT, PLAUR, PLCB1, PLCL1, PLK2, PLK3, PLPBP, PMP22, PNKP, PNOC, PNPO, POLG, PPP1R9A, PPP1R9B, PPP3CA, PPP3CB, PPT1, PRDM8, PRICKLE1, PRICKLE2, PRMT7, PRNP, PRRT2, PSAP, PSEN1, PSEN2, PTEN, PTGS2, PTP4A1, PTPRC, PTPRN, PTPRN2, PURA, RAG1, RAI1, RAPGEF3, RBFOX1, RBFOX3, RELN, RGS1, RGS16, RGS2, RGS4, RHOBTB2, RIMS1, RNF144A, RS1, RTN4IP1, S1PR2, SCARB2, SCG2, SCG5, SCLY, SCN10A, SCN11A, SCN1A, SCN1B, SCN2A, SCN2B, SCN3A, SCN3B, SCN4A, SCN4B, SCN5A, SCN8A, SCN9A, SECTM1, SEMA3F, SERPINE2, SERTAD1, SEZ6, SH3GL1, SH3GL2, SH3GL3, SLC10A4, SLC12A2, SLC12A5, SLC13A1, SLC13A5, SLC17A8, SLC1A1, SLC1A2, SLC1A3, SLC25A12, SLC25A22, SLC25A23, SLC25A25, SLC2A1, SLC32A1, SLC35A2, SLC37A4, SLC39A14, SLC4A10, SLC4A3, SLC6A1, SLC6A11, SLC6A12, SLC6A13, SLC6A2, SLC6A3, SLC6A4, SLC9A1, SLITRK3, SNAP91, SNIP1, SNTA1, SNTB2, SNX27, SOX12, SPTAN1, SPTBN2, SRGN, SRPX2, SST, SSTR1, SSTR2, ST3GAL3, ST3GAL5, ST8SIA1, ST8SIA4, STAM, STRADA, STRADB, STX1B, STXBP1, SV2A, SV2B, SV2C, SYN1, SYN2, SYN3, SYNGAP1, SYNJ1, SZT2, TEAD3, TGM2, THRB, TIPARP, TLR4, TMEM70, TMTC1, TNFRSF1A, TNFRSF1B, TNK2, TRAK1, TRIB1, TRIM3, TRIM9, TRPC5, TRPM7, TSC1, TSPO, TUBB, TYRO3, UBA5, UBE3A, USF1, USF2, WDR26, WNT10A, WWOX, YWHAG, ZNF24, ZNF597

Column: 41467_2022_33140_MOESM7_ESM.xlsx-322320_3_data_set_6842451_rh6lh-glioma_formation
Caption: Based on manually curated information in the Ingenuity Pathway Analysis (IPA) database (Supplementary Data **4**)  Supplementary Data 4
Genes (1305): ABAT, ABCA13, ABCA7, ABCA8, ABCB10, ABCC10, ABCC3, ABCC9, ABCG8, ABHD12B, ABI2, ABL1, ABTB3, ACIN1, ACOT11, ACOT9, ACTN1, ACTN4, ACTR5, ACVR1, ACVR2A, ADAM8, ADAMTS12, ADAMTS13, ADAMTS5, ADAMTS7, ADARB1, ADCK5, ADCY8, ADCY9, ADGRA2, ADGRB1, ADGRB3, ADGRD1, ADGRG1, ADGRG4, ADGRV1, ADORA1, AGAP2, AGAP3, AGO4, AJUBA, AK5, AK7, AK9, AKAP12, AKAP9, AKT1, AKT2, AKT3, ALAD, ALCAM, ALDH1A1, ALDH5A1, ALDOC, ALK, ALLC, ALMS1, ALPK1, ALPK2, ALX1, ANGPT1, ANGPT2, ANGPT4, ANGPTL5, ANK2, ANKRD11, ANKRD31, ANKRD34A, ANLN, ANXA1, AOAH, AOX1, APC, ARCN1, ARF4, ARHGAP32, ARHGAP33, ARHGAP35, ARHGAP5, ARID1A, ARID1B, ARID2, ARID5B, ARK2N, ARL4C, ARRB1, ART5, ASB2, ASCC2, ASPHD1, ASPM, ASTN2, ASXL1, ASXL3, ATAD3A, ATF4, ATF5, ATF7IP2, ATG2A, ATG5, ATG9B, ATM, ATN1, ATP1B1, ATP2A2, ATP5F1B, ATP6V1A, ATR, ATRX, ATXN1, AXDND1, AXIN2, AZIN2, B4GALT5, BAG1, BAG3, BAP1, BAX, BCAN, BCAR1, BCAS1, BCL11A, BCL2, BCL2L1, BCL2L12, BCL2L13, BCL6, BCLAF3, BCOR, BCORL1, BDKRB2, BDNF, BEST1, BIRC5, BLTP1, BLTP3B, BMF, BMP6, BMPR1A, BOC, BRAF, BRCA1, BRCA2, BRD4, BRD9, BRIP1, BRME1, BUD31, BZW1, C2orf78, C5AR1, C6, C7orf25, C9orf43, CA12, CA9, CACNA1G, CACNA1S, CACNG2, CACNG5, CADM1, CALD1, CALML6, CAMK2B, CAMTA1, CAP2, CAPN3, CAPN5, CASP10, CASP2, CASP3, CASP6, CASP8, CASP8AP2, CASP9, CAST, CAT, CAV1, CBL, CCDC33, CCDC40, CCDC66, CCDC71, CCDC80, CCDC9, CCR2, CCR5, CCR6, CD109, CD14, CD163L1, CD180, CD200R1L, CD274, CD300C, CD38, CD40, CD44, CD48, CD93, CD99, CDC27, CDC42BPA, CDC42EP3, CDCP2, CDH1, CDH18, CDH8, CDH9, CDK1, CDK12, CDK3, CDK4, CDK5, CDK8, CDKAL1, CDKL5, CDKN1A, CDKN1B, CDKN2A, CDKN2AIP, CDKN2B, CDKN2C, CDKN3, CDSN, CEP290, CEP41, CFAP100, CFTR, CHD1, CHEK1, CHEK2, CHERP, CHID1, CHIT1, CHMP2A, CIC, CIITA, CILP2, CIPC, CIZ1, CLCA4, CLCN4, CLCN7, CLDN16, CLEC11A, CLEC17A, CLIP1, CLK2, CLK4, CLU, CMSS1, CMTR2, CNDP1, CNGA1, CNGA3, CNKSR2, CNTN6, CNTNAP2, CNTNAP4, COBL, COCH, COL11A1, COL14A1, COL1A1, COL1A2, COL22A1, COL26A1, COL3A1, COL4A1, COL4A2, COL4A4, COL5A3, COL6A5, COLQ, CPA5, CPED1, CREB3L2, CREBBP, CRIPTO, CRTC2, CSF1, CSF1R, CSF2RB, CSF3R, CSGALNACT2, CSMD3, CSPG4, CSRP1, CTBP2, CTNNB1, CTSA, CTU2, CUL3, CUL4B, CXCL12, CXCL16, CXCL9, CXCR4, CXorf66, CYGB, CYP4X1, DBH, DBNDD2, DBT, DCAF12, DCAF12L2, DCAF4, DCAF7, DCP1B, DDR1, DDR2, DDX4, DDX60L, DGAT2, DHDH, DHTKD1, DIAPH2, DIAPH3, DICER1, DIRAS1, DLGAP1, DLK1, DMXL2, DNAAF8, DNAH10, DNAH6, DNAH8, DNASE2, DNM1L, DNMT1, DNMT3A, DNTT, DOCK1, DOCK11, DOCK5, DPP10, DPP4, DRD5, DSPP, DST, DTNA, DVL2, DYDC2, DYNC1I1, DYNC2I1, E2F1, EBAG9, EBF1, ECT2, EEF2K, EFCAB13, EFCAB3, EFCAB6, EFEMP1, EFHC2, EFNA5, EFNB3, EGFR, EGR3, EHD4, EHMT1, EIF2AK3, EIF4G2, ELK1, ELMO1, ELOVL7, EMC1, EME1, ENC1, ENG, ENPP2, ENTPD4, EP300, EP400, EPDR1, EPHA1, EPHA2, EPHA3, EPHA4, EPHA5, EPHA8, EPHB1, EPHB6, ERBB2, ERBB4, ERMAP, ETV1, ETV4, EXOC5, EZH2, FA2H, FABP7, FADD, FAM107A, FAM111A, FAM120A, FAM151A, FAM171B, FAM174B, FAM184A, FAM186A, FAM3C, FAR2, FAS, FASLG, FAT1, FBLIM1, FBN3, FBXL13, FBXO11, FBXO9, FBXW7, FCHSD2, FEM1A, FER1L6, FERD3L, FGD5, FGF1, FGF14, FGF2, FGF5, FGFR1, FGFR2, FGFR3, FHIP1B, FKBP1A, FKBP9, FKRP, FLCN, FLNA, FLNC, FLRT2, FLT1, FLT3, FLT4, FN1, FOLH1, FOXA1, FOXM1, FOXO1, FOXO3, FOXP2, FPR2, FRG1, FRK, FRMD4B, FRRS1, FUBP1, FURIN, GABRA2, GABRA6, GAD2, GALNT5, GAP43, GATA4, GATAD2B, GBF1, GBP1, GDF15, GDPD4, GFAP, GFM2, GFRA1, GHSR, GIMAP6, GLB1, GLDC, GLI1, GLI3, GLIPR1, GLIS3, GNAO1, GNAS, GNGT1, GOT1, GPATCH4, GPNMB, GPR158, GPR37, GPR50, GPRASP1, GPRC5B, GPRIN2, GPSM1, GPSM2, GREB1L, GRIN3B, GRIP2, GRK5, GRM3, GSK3B, GSR, GUCY2D, GXYLT1, HADHB, HAPLN2, HAPLN4, HBEGF, HDAC1, HDAC2, HDAC3, HDAC6, HERC1, HES6, HFE, HFM1, HGF, HIF1A, HIPK2, HIVEP3, HK2, HLA-E, HLF, HMCN1, HNRNPA2B1, HOMEZ, HOXA1, HOXD9, HRAS, HRH2, HS6ST1, HSD17B4, HSP90AA1, HSP90B1, HSPA5, HSPBP1, HTR1B, HYDIN, HYKK, HYOU1, ICAM3, ICE1, ID2, ID3, IDE, IDH2, IFI27, IFI30, IGF1, IGF1R, IGF2, IGFBP2, IGFBP3, IGFBP5, IGFBP6, IGFN1, IGSF21, IGSF3, IL10, IL12B, IL13, IL13RA1, IL13RA2, IL15, IL16, IL18, IL1A, IL1B, IL1R1, IL1RAPL2, IL2, IL24, IL2RA, IL3RA, IL4, IL6, IL7, IL9, IMPDH2, ING4, IRAK4, IRF3, IRF4, ITGAD, ITGAV, ITGB5, ITGB8, ITIH5, ITPKB, ITSN1, JAG1, JAK2, JAK3, JHY, JMJD8, JPH1, JUN, KAT6A, KAT6B, KAZN, KCNAB1, KCNIP1, KCNK1, KCNMA1, KCNMB1, KCNN2, KCNN3, KCP, KDM5C, KDM6A, KDR, KEL, KHDC3L, KIF5A, KIF7, KIT, KLF3, KLF6, KLHL21, KLK6, KLRC1, KLRF1, KMT2B, KMT2C, KMT5A, KNTC1, KRABD3, KRAS, KREMEN2, KRT2, KRT24, KRT26, KSR2, KTN1, LAMA4, LAMB1, LAT2, LATS1, LCP1, LDB3, LDLR, LDLRAD3, LECT2, LGR5, LHPP, LIMK1, LIMK2, LLPH, LMOD3, LPAR1, LRIG1, LRP1B, LRP2, LRRC17, LRRC32, LRRC4, LRRIQ1, LRRK2, LSR, LTBP4, LTF, LTK, LUM, LY6E, LYST, MAG, MAGEF1, MAL, MAML3, MAP2, MAP2K1, MAP3K1, MAP4K3, MAP4K4, MAP7, MAPK11, MAPK14, MAPK8IP1, MAPK9, MARCKS, MARK4, MAST3, MAX, MAZ, MBD2, MBP, MDM4, MECOM, MED12, MED6, MEN1, MEOX2, MERTK, MESP2, MET, MGLL, MGP, MICU2, MIIP, MIOX, MKI67, MKNK1, MLH1, MLLT3, MMP14, MMP15, MMP9, MN1, MNX1, MOB4, MOBP, MOG, MON2, MPL, MPRIP, MS4A7, MSH2, MSH6, MSR1, MSRB3, MST1R, MT-CO1, MT-CYB, MT-ND3, MT-ND4, MT-ND5, MT-ND6, MTOR, MUC13, MXI1, MYC, MYCBP2, MYCN, MYH9, MYO15A, MYO1D, MYO1G, MYOCD, MYRF, MYT1, NAMPT, NAP1L3, NAV3, NBEA, NCAM1, NCOA1, NCOA6, NCOR1, NCOR2, NEBL, NEFH, NEGR1, NEK11, NEK6, NES, NET1, NF1, NF2, NFE2L3, NFIA, NHERF1, NINJ2, NINL, NIPAL4, NIPBL, NISCH, NLGN2, NLRC3, NLRC5, NLRP3, NLRP5, NMB, NMT2, NOM1, NOP53, NOS1, NOS2, NOSIP, NOTCH1, NOTCH2, NOTCH3, NOTCH4, NOVA1, NPAP1, NPPA, NR1H3, NR2E1, NR2F6, NR3C1, NR3C2, NRAS, NRP1, NRP2, NSD1, NTRK1, NTRK2, NTRK3, NUMBL, NUP210L, NUP35, NUP58, NUP88, NUPR1, OAZ1, ODC1, OLFML1, OLIG2, OPLAH, OR1B1, OR7C2, OS9, OTOP1, OTUD4, OTUD5, P4HA2, PA2G4, PABPC1L, PADI6, PAH, PAIP2B, PALB2, PALLD, PANK2, PAPOLA, PAPPA, PARP1, PARP2, PARP4, PATZ1, PBRM1, PCDHB13, PCDHGA4, PCLO, PCMTD1, PCSK1, PCSK6, PCSK9, PDCD1, PDE4DIP, PDGFB, PDGFC, PDGFRA, PDGFRB, PDILT, PDK1, PDP1, PDPK1, PDPN, PEBP4, PFKFB3, PGF, PHF10, PHF6, PHLDA1, PI15, PIAS2, PICK1, PIK3C2B, PIK3C2G, PIK3C3, PIK3CA, PIK3CB, PIK3CD, PIK3CG, PIK3R1, PIK3R4, PIN1, PINK1, PKM, PKP4, PLA2R1, PLAGL1, PLAU, PLB1, PLCB1, PLCG1, PLD1, PLEC, PLEKHA2, PLEKHA4, PLEKHD1, PLEKHG4B, PLXNA1, PLXNB3, PMP22, PMS2, PNLIPRP2, PODNL1, POGZ, POLA1, POLE, POLQ, POT1, POU3F1, POU3F4, PPARG, PPCS, PPIB, PPME1, PPP2R1A, PRDM1, PRDM2, PREPL, PRG4, PRIM2, PRKAA1, PRKAA2, PRKAB1, PRKCB, PRKCD, PRKCE, PRKG2, PRKN, PRKRA, PRNP, PROK2, PROKR2, PROM1, PROSER3, PRR5, PRRC2A, PRRC2C, PRSS38, PRUNE2, PRX, PSD3, PSMA8, PSORS1C2, PSTPIP2, PTCH1, PTCHD3, PTEN, PTGS2, PTH1R, PTK7, PTPRD, PTX3, PYGL, PYGO2, PZP, QKI, QSER1, QTGAL, RAC1, RAD21, RADIL, RAF1, RAPGEF2, RAPGEF4, RAPGEF5, RAPH1, RARRES2, RARS2, RASAL1, RASAL3, RB1, RB1CC1, RBBP6, RBFOX1, RBL2, RBM10, RBM47, RBP1, RC3H2, RECK, RECQL, RELN, RET, RETREG1, RFX4, RGR, RHBG, RIBC2, RIC8A, RIMS2, RIN3, RIPK1, RIPK4, RLIM, RNF14, RNF20, RNF38, ROS1, RPAP1, RPTOR, RRM1, RRM2, RRM2B, RSF1, RSU1, RTTN, RUNX1, RUNX2, RUNX3, RYR1, RYR2, RYR3, S100A13, S100A4, S100A9, SAAL1, SACK1A, SAMD15, SAMD7, SAP130, SARM1, SAXO4, SCN10A, SCN7A, SCN9A, SCNN1G, SCRN3, SEC14L4, SEC14L5, SEC61G, SECISBP2L, SELE, SEMA3A, SEMA3B, SEMA4F, SEMA5A, SERINC2, SERPINA1, SERPINB7, SERPINE1, SERPING1, SERPINI1, SETBP1, SETD2, SETD9, SEZ6L2, SF3B1, SF3B2, SFRP1, SH2B3, SH3GL3, SH3RF2, SH3TC2, SHC4, SHMT2, SHTN1, SI, SIM2, SIN3A, SKI, SKIC3, SLC12A2, SLC17A9, SLC19A1, SLC1A2, SLC1A6, SLC20A1, SLC22A1, SLC22A4, SLC22A5, SLC25A13, SLC26A3, SLC28A1, SLC2A2, SLC2A7, SLC37A4, SLC38A10, SLC39A11, SLC4A5, SLC5A7, SLC6A3, SLC9A4, SLCO2B1, SLCO3A1, SLCO4C1, SLIT2, SLX4, SMAD2, SMAD4, SMARCA4, SMARCB1, SMC1A, SMC3, SMPD1, SMPD3, SMURF2, SNAI2, SNAPC4, SNCA, SNCAIP, SNU13, SOAT1, SON, SOWAHB, SOX11, SOX13, SOX17, SOX2, SOX5, SOX9, SPAG1, SPAM1, SPARC, SPAST, SPATA19, SPHK2, SPOCK3, SPON1, SPP1, SPRY3, SPTA1, SPTBN1, SRA1, SRC, SRRM2, ST18, ST8SIA1, STAB2, STAG2, STAT3, STK11, STRA6, STRN3, STUB1, SULT1C2, SUMO3, SUPT7L, SUV39H1, SV2B, SYBU, SYNE1, SYNGR1, SYNJ1, SYNJ2, SYNPO2, SYS1, TAB1, TACR3, TAF13, TAF8, TAGLN, TAOK1, TARS2, TASP1, TAT, TBC1D10C, TBC1D30, TBK1, TBP, TCF7L2, TCN1, TDG, TDRD3, TEK, TEKT5, TENT5C, TERT, TET2, TEX15, TF, TFPI2, TGFB2, TGFBI, TGFBR2, THAP3, THEMIS, TIGD7, TIMP1, TLE3, TLN1, TLR4, TM4SF5, TMC6, TMEM147, TMEM184A, TMEM209, TMEM87B, TMIE, TMPRSS13, TMPRSS15, TMPRSS4, TMPRSS6, TNC, TNF, TNFAIP6, TNFRSF1A, TNFRSF1B, TNFSF10, TNFSF12, TNFSF9, TNK2, TNN, TNPO1, TNRC6A, TNRC6B, TOP2A, TOP2B, TP53, TP53TG5, TPBG, TPR, TRAF3, TRAM2, TRIM33, TRIM56, TRIM7, TRIML2, TRIO, TRIOBP, TRIP11, TRPC6, TRPM1, TRPV2, TRRAP, TSC1, TSC2, TSHZ2, TSHZ3, TSPAN8, TSPEAR, TSPOAP1, TSPYL1, TSPYL4, TSPYL5, TTN, TUBA4A, TUBA8, TUBB1, TUBB2A, TUBB4A, TUBB4B, TUBD1, TUBE1, TUBG2, TULP4, TUSC3, TUT7, TVP23A, TXNRD2, TYMS, UBAC1, UBXN8, UGT8, UHRF1, ULK2, ULK3, UNC13D, UNC93B1, UPF3A, UQCC5, URI1, USF3, USH1C, USH2A, USHBP1, USP1, USP11, USP2, USP20, USP36, USP9X, UVSSA, VAMP5, VANGL1, VAV3, VBP1, VCAM1, VCPIP1, VEGFA, VEZF1, VTCN1, VTN, VWF, WAC, WDR48, WDR73, WHRN, WNK2, WNT5A, WRAP73, WT1, XPO6, YWHAB, YWHAH, YWHAQ, YY1, ZBTB20, ZBTB33, ZBTB37, ZBTB4, ZC3HAV1L, ZCCHC12, ZDHHC4, ZEB2, ZFHX3, ZFPM1, ZFYVE19, ZMIZ1, ZNF214, ZNF215, ZNF274, ZNF280B, ZNF283, ZNF335, ZNF365, ZNF384, ZNF423, ZNF480, ZNF512B, ZNF516, ZNF532, ZNF536, ZNF569, ZNF599, ZNF646, ZNF660, ZNF772, ZNF804A

Column: 41467_2022_33140_MOESM7_ESM.xlsx-322320_3_data_set_6842451_rh6lh-Huntington_disease
Caption: Based on manually curated information in the Ingenuity Pathway Analysis (IPA) database (Supplementary Data **4**)  Supplementary Data 4
Genes (652): A2M, ACADM, ACAT1, ACOT11, ACTN2, ACTN3, ADCY2, ADCY5, ADCY7, ADGRD1, ADORA2A, ADRA1A, ADRA1B, ADRA1D, ADRA2A, ADRA2B, ADRA2C, ADRB1, ADRB2, AEBP1, AFM, AHCY, AHCYL1, AIFM1, AIG1, AK1, AKT1, ALAS1, ALDH6A1, ANKRD11, ANKRD2, AP1S1, APLNR, APLP1, APOA4, APOD, APOE, AQP4, ARHGAP32, ARHGEF1, ARHGEF7, ARMCX2, ARMCX3, ARPP19, ARPP21, ARR3, ASCL1, ATP1B1, ATP2A1, ATP2A2, ATP2B1, ATP2B2, ATP5F1C, ATP6AP2, ATP6V1A, ATP6V1B2, ATXN1, B2M, B3GALT4, B3GNT2, B4GALNT1, B4GALT5, B4GAT1, BAIAP2, BASP1, BAX, BCL11B, BCL2, BCL2L1, BCL6, BCL7A, BDNF, BHLHE40, BIRC2, C3, C7, C9, CA11, CA12, CA2, CACNA1F, CACNA2D3, CACNB3, CALB1, CAMK2A, CAMK2B, CAMK4, CAMKK2, CAPNS1, CASP1, CASP2, CASP3, CASP6, CASP7, CASP8, CASP9, CASQ1, CASQ2, CCKBR, CD160, CD38, CD44, CD48, CD68, CDH2, CDK5, CDK5R1, CDKN1C, CDS1, CETN2, CHAF1B, CHAT, CHGB, CHI3L1, CHN1, CHRM1, CHRM2, CHRM3, CHRM4, CHRM5, CHRNA4, CIITA, CIPC, CIRBP, CKB, CLU, CNTF, COCH, COL4A3, CORO2B, COX5B, COX7A2, COX7B, CP, CPA5, CPLX2, CPNE5, CPT1B, CRB1, CREB1, CREB3L1, CRIM1, CRYAB, CRYM, CTNNB1, CTSS, CX3CL1, CYC1, CYFIP2, CYP26B1, CYP51A1, CYTH1, DAAM2, DAD1, DBP, DDX1, DDX42, DDX60L, DGKB, DHCR7, DIRAS2, DNAJB12, DNAJB2, DONSON, DPYSL3, DRD1, DRD2, DRD3, DRD4, DRD5, DTNA, DUSP5, DYNC1I1, EEF1A2, EGR1, EGR2, EGR4, EIF3E, ELAVL2, ELMO1, EML1, EMX2, ENO2, ENPP5, EPHA4, EPHB2, EPHB4, EPHX2, ESRRG, ETFB, ETNPPL, ETV4, ETV5, F11R, F3, FABP7, FAM107A, FAM117A, FAM3C, FBL, FBXW7, FDFT1, FGF12, FGF13, FGF2, FGFR4, FGG, FKBP4, FLRT2, FOS, FOXG1, FOXN3, FOXO3, FRMD4B, G6PC1, GABRA1, GABRA2, GABRA3, GABRA4, GABRA5, GABRA6, GABRB1, GABRB2, GABRB3, GABRD, GABRE, GABRG2, GABRP, GAD2, GADD45A, GBP1, GDNF, GFAP, GHRL, GIT1, GJB6, GLRB, GNAL, GNAO1, GNAT2, GNB1, GNB5, GNG3, GNG7, GNGT1, GPAM, GPD1, GPD2, GPI, GPR107, GPR6, GPR83, GPR88, GPRC5C, GRIK2, GRIN1, GRIN2A, GRIN2B, GRIN2C, GRIN2D, GRIN3A, GRIN3B, GTF3A, GUCY1B1, GYPC, HADH, HADHB, HBP1, HDAC5, HERPUD1, HMGB2, HMGCR, HMGCS2, HMOX1, HNRNPU, HOMER1, HOXC6, HPCA, HRAS, HRH1, HSBP1, HSP90AA1, HSPA5, HTR1B, HTR2A, HTR2C, HTR3A, HTR6, HTT, ICA1, ICAM5, ID3, ID4, IDH3A, IDO1, IER3, IER5, IGF1, IGFALS, IKBKB, IL6, IMPA1, INPP1, IP6K2, IPMK, ISOC1, ITFG1, ITGAM, ITGB4, ITIH4, ITPKB, ITPR1, IVNS1ABP, JUN, JUNB, KAZN, KCNAB1, KCNAB2, KCNH2, KCNH7, KCNIP1, KCNIP2, KCNJ4, KCNK2, KCNN3, KCNQ1, KCNQ2, KCTD13, KCTD17, KDM3A, KHDRBS1, KLF16, KLF3, KPNA5, KRAS, LAMB1, LAMP2, LDLR, LEP, LGR5, LIFR, LIMK1, LMCD1, LMOD1, LPL, LRG1, LRP4, LRRN1, LY6E, MAFF, MAL2, MALT1, MAN1A1, MAOB, MAP2, MAP2K4, MAP3K12, MAP3K5, MAPKAPK3, MAST3, MB, MBNL2, MBTPS1, MED21, MEIS2, MERTK, METTL9, MFN2, MICALL1, MPDZ, MRPL9, MT1X, MTDH, MTNR1A, MYEF2, MYH7B, MYO1B, MYO5A, MYOM2, MYOZ2, MYT1L, NAPA, NBEA, NDRG1, NDUFA13, NDUFA2, NDUFA8, NDUFB2, NDUFB3, NDUFB5, NDUFC1, NDUFS2, NDUFS3, NDUFS5, NEFL, NFKB1, NGEF, NGF, NGRN, NMT2, NOS1, NOTCH2, NPY, NR1D1, NR4A1, NREP, NRF1, NRGN, NTF3, NTRK2, OPN1SW, OPN4, OPRK1, OPRM1, OPTN, ORC2, OSBPL8, OTC, OXR1, P4HA1, PARP1, PCDH7, PCNA, PCTP, PDCL, PDE10A, PDE1B, PDE4DIP, PDE6B, PDE6C, PDK1, PDK2, PDK3, PDLIM1, PDLIM7, PDP1, PENK, PFKFB1, PGAM2, PGRMC1, PIAS3, PKIA, PKM, PLCB1, PLK2, PLOD2, PLSCR4, PMP22, POLR2I, PON1, POU3F1, PPARA, PPARG, PPARGC1A, PPARGC1B, PPM1B, PPP1R1B, PPP1R3A, PPP3CA, PPP3R1, PPRC1, PRDX2, PRDX6, PREPL, PRIM2, PRKCB, PRKCG, PRR5, PSEN1, PSMB6, PSMB9, PSME1, PTK2B, PTPN3, PTPN5, PTPRE, PVALB, RAB11A, RAB3A, RAB5A, RAB6A, RAD54L, RANBP1, RAP1GAP, RARB, RASD2, RASGRP2, RASL12, RBFOX1, RBP4, RCAN1, RDH12, RELB, RERE, REV1, RFX4, RGS14, RGS4, RGS9, RHOBTB3, RIPK2, ROCK2, ROM1, RPH3A, RPS6KA5, RRS1, RS1, RTN2, RUNX3, RXRG, RYR1, RYR3, S1PR1, S1PR2, SAG, SAP18, SAT1, SCAMP5, SCARB2, SCD, SCG2, SCN10A, SCN11A, SCN1A, SCN1B, SCN2A, SCN2B, SCN3A, SCN3B, SCN4A, SCN4B, SCN5A, SCN7A, SCN8A, SCN9A, SCUBE2, SDC4, SDHB, SEC24A, SERGEF, SERPINA1, SERPINF2, SERPINI1, SETDB1, SEZ6, SGK1, SGTA, SGTB, SH3BP4, SIGMAR1, SIN3A, SLC16A9, SLC17A4, SLC17A7, SLC18A2, SLC18A3, SLC1A1, SLC1A2, SLC1A3, SLC1A4, SLC1A6, SLC1A7, SLC25A23, SLC27A1, SLC2A4, SLC32A1, SLC35D3, SLC6A3, SLIRP, SLIT2, SLMAP, SMAD6, SMTN, SNAP25, SOCS5, SORL1, SORT1, SOX2, SOX9, SP1, SPOCK3, SRD5A1, SRM, SRPX, SST, SSX2IP, ST3GAL5, ST8SIA1, ST8SIA2, ST8SIA3, STARD10, STARD4, STOM, STRN3, STRN4, SUB1, SUCLA2, SYNJ1, SYNPR, SYPL1, SYTL4, TBP, TBR1, TCERG1, TGM1, TGM2, THBS3, TIMM22, TIMM50, TM2D1, TNFRSF1A, TNNC2, TNNI2, TNNT1, TOMM70, TP53, TPD52L2, TPM3, TRAF6, TRAK2, TRAM1, TRIO, TSC22D3, TSPO, TUFM, UBAC1, UBE2D4, UCK2, UGCG, UQCRB, UQCRC1, USP13, USP2, VAMP1, VCAN, VSNL1, WNK1, WWTR1, XIAP, XPA, ZBTB16, ZBTB44, ZMYND8, ZNF214, ZNF215, ZNF239, ZNF385B, ZNF599, ZNF7, ZNF706, ZNF784, ZP2

Column: 41467_2022_33140_MOESM7_ESM.xlsx-322320_3_data_set_6842451_rh6lh-cognitive_impairment
Caption: Based on manually curated information in the Ingenuity Pathway Analysis (IPA) database (Supplementary Data **4**)  Supplementary Data 4
Genes (894): ABCA4, ABCD1, ABCD2, ACBD6, ACE, ACHE, ACP6, ACSL4, ADAM11, ADCY1, ADCY8, ADD2, ADK, ADNP, ADRA1A, ADRA1B, ADRA1D, ADRA2A, ADRA2B, ADRA2C, ADRB1, ADRB2, AFF2, AFF4, AFG2A, AGA, AGTR1, AHDC1, AHI1, AHSA1, AHSG, AKT1, AKT3, ALDH18A1, AMOT, AMPH, ANK3, ANKRD11, ANKRD35, AP1S2, AP4E1, AP4M1, APBB1, APOA1, APOB, APOD, APOE, APP, AQP4, AR, ARC, ARG1, ARHGEF10L, ARHGEF6, ARHGEF7, ARHGEF9, ARID1A, ARID1B, ARID2, ARL14EP, ARL6IP5, ARSA, ARSG, ARX, ASCC3, ASCL1, ASH1L, ASIC1, ATM, ATN1, ATP13A2, ATP1A1, ATP1A4, ATP2C1, ATP6AP2, ATP6V1A, ATP6V1B2, ATP7A, ATP8A2, ATRX, ATXN1, AUTS2, AVPR1A, B3GALNT2, B3GAT1, B4GALT2, B4GAT1, BACE1, BAIAP2, BAX, BBS7, BCAP31, BCHE, BCL11A, BCL11B, BCL2, BCL9, BDKRB1, BDNF, BECN1, BPTF, BRD7, BRINP1, BRWD3, BSCL2, C12orf57, C3, CA1, CA12, CA13, CA14, CA2, CA3, CA4, CA5A, CA5B, CA6, CA7, CA8, CA9, CACNA1B, CACNA1C, CACNA1D, CACNA1G, CACNA1S, CACNA2D1, CACNB2, CACNB3, CACNG2, CADPS2, CAMK2A, CAMK2B, CAMKK2, CAMTA1, CAPN10, CARF, CASK, CASKIN1, CASP2, CASP3, CBLN2, CC2D1A, CC2D2A, CCDC22, CCDC88A, CCNA2, CCNB1, CCR2, CCR5, CD160, CD36, CD47, CD96, CDC45, CDH11, CDH15, CDK10, CDK13, CDK5R1, CEBPB, CEP63, CHAMP1, CHD1, CHD1L, CHD3, CHKB, CHRM1, CHRM2, CHRM3, CHRM4, CHRM5, CHRNA4, CHST10, CHSY1, CIC, CKAP2L, CKB, CLCN4, CLIC2, CLSTN2, CLTC, CNKSR1, CNKSR2, CNNM2, CNTF, COG6, COL12A1, COL1A1, COL9A1, COMT, COQ5, COQ8A, CPEB3, CPLX2, CPT1C, CRADD, CREB1, CREBBP, CRH, CRMP1, CSF1, CSK, CSNK2B, CST3, CTCF, CTDP1, CTNNA2, CTNNB1, CUL4B, CUL7, CXCL10, CXCL8, CYBB, CYFIP1, CYGB, CYP19A1, DAG1, DCAF17, DCAF6, DCC, DCDC2, DCX, DDC, DDHD2, DDX3X, DEAF1, DFFA, DGCR8, DIP2B, DLAT, DLD, DLG3, DLG4, DLGAP2, DMD, DNAAF4, DNMT3A, DNMT3B, DOC2A, DOCK3, DPF2, DPP4, DPP6, DRD1, DRD2, DRD3, DRD4, DRD5, DSP, DYNC1H1, DYRK1A, EBF3, EDC3, EDN1, EED, EEF1A2, EFTUD2, EHMT1, EIF2AK4, EIF4EBP2, ELOVL4, ELP2, EMC1, EN2, ENTPD1, EP300, EPB41L1, EPHA6, EPHB2, EPM2A, EPOR, ERCC2, ERCC3, ERCC6, ERLIN2, ESR1, ESR2, F2, FA2H, FABP5, FASN, FBXL3, FBXO11, FBXO31, FERRY3, FGD1, FGFR1, FGFR2, FITM2, FKBP1A, FKBP1B, FKRP, FKTN, FLNA, FMN2, FMO5, FMR1, FOS, FOSB, FOXB1, FOXG1, FOXO3, FOXO6, FRMPD4, FRY, FTSJ1, FXR2, FYN, FZD9, FZR1, GABBR1, GABBR2, GABRA1, GABRA2, GABRA3, GABRA4, GABRA5, GABRA6, GABRB1, GABRB2, GABRB3, GABRD, GABRE, GABRG2, GABRP, GAL, GALR1, GATAD2B, GATM, GBA1, GBE1, GCG, GCM2, GDI1, GHR, GJA5, GLP1R, GLRA1, GMPPA, GMPPB, GNAI1, GNB1, GNB5, GPC1, GPR37L1, GPT2, GRIA1, GRIA3, GRIA4, GRIK1, GRIK2, GRIN1, GRIN2A, GRIN2B, GRIN2C, GRIN2D, GRIN3A, GRIN3B, GRIPAP1, GRM5, GRN, GSK3B, GSS, GTF2E2, GTF2H5, GTPBP2, HCFC1, HCN1, HDAC4, HDAC6, HDC, HECW2, HEPACAM, HERC1, HERC2, HIVEP2, HJV, HMGCR, HNMT, HNRNPA2B1, HNRNPH2, HNRNPK, HNRNPU, HOMER1, HPRT1, HRH1, HRH3, HSD11B1, HSD17B10, HSPA4, HTR1A, HTR1B, HTR1D, HTR2A, HTR2B, HTR2C, HTR3A, HTR3B, HTR3C, HTR6, HTT, HUWE1, HYCC1, ICAM5, IDUA, IGF1, IGF1R, IGF2, IKBKB, IL12B, IL15RA, IL1B, IL1RAPL1, IL1RN, IL33, IL33R, IL6, IMPA1, IMPG1, INF2, INPP4A, INPP5E, INS, INSR, IP6K3, IQSEC2, IRF2BPL, IRX5, ITGA3, ITGA5, ITGA8, ITGAL, ITM2B, ITPR1, JPH3, JPH4, KALRN, KANSL1, KAT6A, KAT6B, KCNAB1, KCNAB2, KCNH1, KCNH3, KCNJ11, KCNJ6, KCNK9, KCNQ1, KCNQ2, KCNQ5, KCTD19, KDM5A, KDM5B, KDM5C, KDM6A, KDSR, KHDC3L, KIAA0319, KIDINS220, KIF17, KIF1A, KIF2A, KIF5C, KIRREL3, KL, KLHL15, KMT2B, KMT5B, KNG1, KPTN, KSR1, L1CAM, L2HGDH, LAMA1, LARGE1, LARP7, LAS1L, LATS1, LCMT1, LDLR, LEP, LINGO1, LINS1, LIX1L, LMAN2L, LMBRD1, LMO3, LNPEP, LPIN2, LRP6, LRP8, LRPAP1, LRRC7, LRRN4, LZTS1, MAF, MAN1B1, MAOA, MAP2K7, MAPK3, MAPT, MBD5, MBNL2, MBOAT7, MCHR1, MECP2, MED12, MED13L, MED23, MED25, MEF2C, MEIS2, METTL23, MID1, MID2, MME, MMP20, MPLKIP, MPO, MROH6, MSL3, MTHFR, MTNR1A, MTO1, MTOR, MYO6, MYT1L, NAA15, NALCN, NANS, NCAM1, NCAN, NCF1, NCOA1, NDN, NDRG4, NDST1, NECTIN3, NEFL, NETO1, NEURL1, NEXMIF, NF1, NFIB, NGF, NGFR, NHLRC1, NIPA2, NONO, NOS1, NOS2, NOS3, NPTX2, NPY, NPY2R, NQO2, NR3C1, NR3C2, NRCAM, NREP, NRN1, NRP2, NRXN1, NSDHL, NSUN2, NTAN1, NTF3, NUDT17, NXPH3, OBSL1, OGT, OPA1, OPHN1, OPRD1, OPRK1, OPRM1, OTUD6B, PACS1, PAFAH1B1, PAK1, PAK3, PAX6, PCDH9, PCGF2, PCNA, PCP4, PDE1B, PDE3A, PDE3B, PDHA1, PDHB, PDHX, PDIA3, PDK1, PDXP, PDZK1, PEX11B, PEX5L, PEX6, PGAP1, PGAP2, PGAP3, PGR, PHF6, PHIP, PI4KA, PIAS3, PIGB, PIGG, PIGL, PIGN, PIGO, PIGV, PIGW, PIH1D2, PLAT, PLCB1, PLD2, PMM2, PNKP, PNPLA6, POGZ, POLA1, POLR3C, POMGNT1, POMGNT2, POMK, POMT1, POMT2, PPARA, PPARG, PPM1D, PPME1, PPP1R1B, PPP2CA, PPP2R1A, PPP2R5D, PPP3CA, PQBP1, PRKAB2, PRKCG, PRKN, PRKRA, PRMT7, PRNP, PRSS12, PRUNE1, PSEN1, PSEN2, PTGER2, PTGER4, PTGS2, PTH2R, PTPRA, PTPRF, PURA, PUS3, PUS7, PYCR1, QRICH1, RAB18, RAB39B, RAB3GAP1, RAB3GAP2, RAB40AL, RABL6, RAC1, RARB, RARS2, RASGRF1, RBBP8, RBM8A, RCAN1, RCAN2, RERE, RIMS1, RLIM, RNF113A, RNF115, RNF125, RNF168, ROCK2, ROGDI, RORA, RPGRIP1L, RPS6KA3, RSPRY1, RSRC1, RTN4IP1, RTN4R, RTTN, RUSC2, RXRB, RXYLT1, RYR1, RYR2, RYR3, SATB2, SCAPER, SCARF2, SCN10A, SCN11A, SCN1A, SCN1B, SCN2A, SCN2B, SCN3A, SCN3B, SCN4A, SCN4B, SCN5A, SCN7A, SCN8A, SCN9A, SERPINA1, SERPINB7, SERPIND1, SERPINE1, SETBP1, SETD5, SEZ6, SHANK1, SHANK2, SHANK3, SHROOM4, SIGMAR1, SIN3A, SIRT1, SKI, SLC12A3, SLC16A2, SLC17A5, SLC17A7, SLC1A1, SLC1A2, SLC1A3, SLC1A4, SLC1A6, SLC1A7, SLC24A2, SLC25A16, SLC2A1, SLC30A9, SLC45A1, SLC6A1, SLC6A17, SLC6A2, SLC6A3, SLC6A4, SLC6A9, SLC7A11, SLC9A6, SLC9A7, SLITRK6, SMAD1, SMAD4, SMARCA2, SMARCA4, SMARCB1, SMARCC2, SMCHD1, SMS, SMYD3, SNAP25, SNAPIN, SNCA, SOBP, SOCS6, SOD1, SON, SORBS2, SORCS3, SORL1, SOX11, SOX4, SOX5, SPRED1, SRCIN1, SRD5A3, SRGAP3, SRPK2, SRPX2, SRR, SST, ST3GAL3, ST8SIA2, STAG1, STAG2, STK25, STXBP1, SUB1, SURF1, SV2A, SYN1, SYNE1, SYNGAP1, SYNJ1, SYP, SYT1, TACR3, TAF13, TAF2, TAF6, TANGO2, TARDBP, TBC1D20, TBC1D7, TBL1XR1, TBX1, TCF4, TCF7L2, TECPR2, TECR, TET1, TFAP2A, TGIF1, TH, THAP11, THOC2, THOC6, TIMP3, TLR3, TMCO1, TMEM67, TMEM94, TMPRSS9, TNF, TNFRSF11A, TNFRSF1A, TNIK, TOM1, TRAF3, TRAPPC6B, TRAPPC9, TRIM67, TRIO, TRIP12, TRMT1, TSC2, TSHZ1, TSPO, TTI2, TTR, TUBB, TUBB2A, TUBB2B, TUBGCP5, TUSC3, TXNL4A, UBE3A, UBE3B, UBR1, UFSP2, UHMK1, UNC13C, UPF3B, USP27X, USP9X, VEGFA, VEGFD, VLDLR, VRK1, VWF, WARS2, WASF1, WASHC4, WDR26, WDR45, WDR45B, WDR62, WDR81, WFS1, WRN, WT1, WWC1, XRCC3, YY1, ZBTB11, ZBTB16, ZBTB18, ZBTB20, ZBTB24, ZC3H14, ZC4H2, ZDHHC15, ZDHHC9, ZEB2, ZFP30, ZFTRAF1, ZMYND11, ZNF41, ZNF599, ZNF711, ZNF81

Column: 41467_2022_33140_MOESM7_ESM.xlsx-322320_3_data_set_6842451_rh6lh-abnormality
Caption: Based on manually curated information in the Ingenuity Pathway Analysis (IPA) database (Supplementary Data **4**)  Supplementary Data 4
Genes (51): ANXA1, APBB1, APBB2, APP, CD47, CD80, CD86, CST3, CTSB, CYP51A1, F8, FLI1, FN1, GABRA1, GABRA3, GABRA4, GABRA5, GABRA6, GABRB1, GABRB2, GABRB3, GABRE, GABRG2, GABRP, IL18, IL1B, IL1R1, LAMC1, NLRP3, NR3C1, POLB, POLG, POMGNT1, PRF1, PSEN1, PYCARD, RARA, RARG, RELA, SCN1A, SCN1B, SCN5A, SERPINE1, SLC6A4, TLR1, TLR2, TNF, TNFRSF1A, TNFRSF1B, TOB1, TYMS
